Gene lists read by software from the paper's tables and supplementary files (Rummagene). Names were converted to human gene symbols, whatever the organism studied; row order is not kept.

Genes (10): BAG6 GPANK1 PRB3 F2 RPS5 PSMD1 F5 F3 C6orf47 RLN2
Column: molecules-21-00408.nxml--Sample
Caption: fluid of S. nudus collected from four different habitats in China in August, 2014 (**Table 5**)  Sipunculus nudus samplesH1G1S1F1H2G2S2F2G3S3F3H4G4S4F4H5G5S5F5

Paper: PMC6273726
